Paper: PMC2822763
Source: Rummagene, which extracts columns of genes from supplementary tables. Genes are given as human symbols even where the study used another organism, and not in the table's order.

Column: 1471-2164-11-49.nxml--Cluster_ID
Caption: Based on the clustering results, we selected 11 tissue-type groups, each having **2**  Number of tissue-type TF pairs in the selected 11 tissue groupsC6C4C3C2C10C8C7C11C1C5C9
Genes (8): C9 C2 C7 C5 C4A C6 C12orf57 C3
